Gene lists read by software from the paper's tables and supplementary files (Rummagene). Names were converted to human gene symbols, whatever the organism studied; row order is not kept.

Genes (33): BHLHE40, CCR8, CD4, CD69, CTLA4, CXCL13, CXCR6, DUSP4, FCGR3A, FGFBP2, FOXP3, GZMA, GZMK, HAVCR2, IFNG, IL17A, IL21, IL2RA, IL7R, ITGAE, LAYN, MYADM, PDCD1, SELL, STAT1, STAT3, STAT4, STAT5B, TCF7, TGFB1, TIGIT, TNF, TNFRSF9
Column: bsr-41-bsr20203829.nxml--Gene
Caption: resistant memory, and exhausted T cells was also explored in TIMER. As shown in **Table 2**  Correlation analysis between PSMD7 and gene markers of different types of T cells in TIMERSTAT4STAT1IFNGTNFCXCL13HAVCR2BHLHE40CD4IL21STAT3IL17AFOXP3CCR8STAT5BTGFB1FGFBP2FCGR3ASELLTCF7PDCD1DUSP4GZMKGZMACD69ITGAECXCR6MYADMTIGITLAYNIL2RACTLA4TNFRSF9IL7R

Paper: PMC7990087
